Source: Rummagene, which extracts columns of genes from supplementary tables. Genes are given as human symbols even where the study used another organism, and not in the table's order.

Genes (10): ANXA6 EBF1 IGF1 IRF4 MEF2C NFATC1 PTX3 SLIT2 SOX17 STAT1
Column: BMRI2020-7510120.nxml--Name
Caption: Finally, 16 immune genes were used to construct a multivariate Cox proportional regression model (**Table 3**)  Cox proportional regression modelCALRCXCL10PAEPRBP7TFRCSTAT1AHNAKOLR1RAC3EDNRAIGF1IL34NAMPTNTF3PPYSH3BP2

Genes (16): AHNAK CALR CXCL10 EDNRA IGF1 IL34 NAMPT NTF3 OLR1 PAEP PPY RAC3 RBP7 SH3BP2 STAT1 TFRC
Column: BMRI2020-7510120.nxml--Gene_ID

Paper: PMC7201587
